Source: Rummagene, which extracts columns of genes from supplementary tables. Genes are given as human symbols even where the study used another organism, and not in the table's order.

Genes (83): NAMPT, CCL2, SP110, EIF2AK2, DCK, IL18BP, SCIMP, PRR5L, OAS1, OAS2, SLFN11, CCL8, PSME1, PARP14, ZBP1, RSAD2, RTP4, PARP12, SHISA5, FGL2, UBE2L6, FCGR3A, RNF213, IFITM1, TRIM61, LPL, DHX58, MX1, OASL, TRIM25, TRIM5, SP100, IFIH1, IFIT1B, CD74, TOR3A, USP18, AXL, PML, RIGI, PARP9, FTH1, HERC6, CYBB, IRGM, P2RY12, EPSTI1, LGALS3BP, B2M, SDC3, SAMD9L, IFIT3, DDX60, CST7, STAT2, SLFN5, TRIM14, CMPK2, C4A, IFI35, BST2, ADAR, GBP2, CLEC7A, IFIT2, XAF1, NLRC5, CSF1, STAT1, GBP6, IFI27, ISG20, PDCD1, ZNFX1, IFI16, CD72, OGFR, SLFN12L, TNFSF8, IRF7, PHF11, HELZ2, LY6E
Column: NIHMS1929238-supplement-Supplemental_Table_8.xlsx-Gene_Sets-De_Strooper_IRM

Genes (64): OSMR, CDKN1A, STAT2, ZNFX1, CTSH, GFAP, NFASC, HAVCR2, A2M, STK3, RPS4X, JUNB, GOLM1, GAP43, PARP14, PLEK, IQGAP1, CYB5R3, LGALS3, GPX1, STAT3, FCER1G, VIM, CD44, LAPTM5, PLCE1, C3, ACTB, PARP9, IFI44, RIGI, HSPB1, FAS, DST, NFIL3, CEBPD, LGALS3BP, CEBPB, LGALS1, IRF9, CSF1, ARHGDIB, IFIT3, SERPING1, CH25H, MOBP, RHOJ, CTSS, UCP2, SH3BP2, GPNMB, LY86, IFIH1, AHNAK, PARP3, ATF3, B2M, FLOT1, STAT1, TIMP1, MCL1, CPNE8, RHOC, PSME1
Column: NIHMS1929238-supplement-Supplemental_Table_8.xlsx-Gene_Sets-Serrano-Pozo_Astro_PAN_Up

Genes (21): FZD2, PPARGC1A, SQLE, HMGCS1, ACSS2, PTPRD, RAB30, ELOVL2, AHCYL1, TIMP3, FUT9, CDH10, GLRB, APLN, IDI1, ARHGEF9, TLCD1, BBOX1, INSIG1, TTPA, NSDHL
Column: NIHMS1929238-supplement-Supplemental_Table_8.xlsx-Gene_Sets-Serrano-Pozo_Astro_PAN_Down

Genes (193): PSEN1, PTEN, MAPK3, TGM2, PADI2, CSNK2A1, FASLG, MME, CHAT, CD68, MT3, FYN, GFAP, FGFR1, MAPK1, TSPO, IGFBP3, ETS2, LDLR, PRKDC, IGF1R, CALB1, GAP43, HSPB2, CHRM1, GLUL, DRD5, MAOB, SLC6A11, CAV3, MAPK14, C3, CEBPD, CLTA, ESR1, HSPB8, EPHX1, HSPB1, CXCL10, PRKN, EEF1A2, NFE2L2, NFATC4, APP, PARK7, CTSB, MMP3, CTSD, GRM5, KCNIP3, PREP, IGF2R, MFGE8, HOOK2, GMFB, ALDH1L1, SERPINA3, IDE, IDO1, CDKN2A, HAMP, S1PR3, IGF1, TXN, APOA1, ESR2, PTGS2, TP53, APOD, HGFAC, PTGES, FKBP1A, CYP46A1, IL33R, CXCL12, SHC1, PPP3CA, ADORA2A, H2AX, SOD1, CR1, BACE1, IL1B, NES, LOX, FGF1, A2M, LRP1, SLC1A2, PSEN2, RELA, NOS1, MAPT, YY1, MT2A, HGF, TGM1, APC, KIF21B, IL18, PRDX6, CLDN2, AEBP1, NOS3, GLB1, PLA2G4A, CHI3L1, FGA, CDK8, ITIH1, ANK1, CDK7, MAPK8, FLNA, S100B, CASP1, PLAU, CCL4, HEXA, HPGDS, E2F1, IL33, KCNN4, KCNJ11, AQP4, CCNC, NOS2, FGF2, HTR2A, CALB2, S1PR1, SCARB1, EDN1, BCL2, TNF, CASP3, MPO, PEA15, CAPN10, BECN1, GAD1, CPE, MT1A, TGFB2, AKR7A2, FAS, CLU, MMP1, DRD3, PPP1CA, HMOX1, RBL2, CTSH, DCX, SOD2, CCL2, TGFBR2, MYC, NRG1, GSK3B, CLDN11, CHRNA7, CDK1, SLC40A1, SLC1A3, RB1, SRR, PPP2CA, CETP, TGFB3, S100A6, SCG3, EGR1, CD44, APOC1, ICAM1, HSPG2, MYCN, HSPB6, CLDN5, APOE, FOXO3, CTSL, AQP1, AGER, CRYAB, NFATC2, IL6, SERPINE1, VIM, AMY2A, SYVN1, CLTB
Column: NIHMS1929238-supplement-Supplemental_Table_8.xlsx-Gene_Sets-Serrano-Pozo_ADRA

Genes (88): SASH1, SCIN, CXCR4, GJA1, TOB2, FCGR2A, TLR5, MID1IP1, S100A10, ZBTB1, SPEN, C3, PNISR, FBXW4, AEBP1, BCL6, TMEM47, MT1F, SRRM2, TCF12, SPARC, CHD9, CSF1R, ITGB2, DCLRE1C, MS4A6A, TRIM8, VCAN, ITPKB, CEBPB, EZR, CFLAR, WASF2, TJP2, FOXO4, VEZF1, TRPS1, SORBS1, HCLS1, NBPF1, SGK1, CSRP1, SLCO4A1, LRP4, ZNF217, MXI1, RNASET2, EBLN2, HNRNPF, STAG1, S100A4, EMP3, SERPINB6, MSN, KANK1, MT1H, TBL1X, IL10RA, SIRT1, CTSS, GRAMD2B, CEBPD, FAM107A, BTG1, NFKBIA, ITPRID2, GFAP, PXDC1, KAT6A, DDIT4, SYNM, YBX1, LARP7, NACC2, THOC2, PELI1, ZBTB20, SERBP1, CTSH, PLOD2, BAZ1A, KCNE4, PABPC1, PTTG1IP, TRIP10, ZBTB16, TOB1, FKBP5
Column: NIHMS1929238-supplement-Supplemental_Table_8.xlsx-Gene_Sets-Das_PAN_Up

Genes (45): NDUFA7, JPT1, MYG1, CGREF1, PSMA1, CHL1, COPS5, SPCS1, MSH2, ITPA, CDKN2D, PDHB, B3GALNT1, ATP6V1G2, PEX7, TUBB4B, CDKN3, TMEFF1, GOLT1B, MCM4, DLG3, TAF9, MPPED2, ITFG1, MRPS35, STYK1, ACTR6, FIBP, ORC3, DNM3, UQCRQ, ATP5MF, PTP4A1, BEX3, ACTR10, TCEAL4, PAFAH1B1, AUH, TM7SF2, TUBA1A, NDUFB8, UQCRFS1, SNX10, MAGED1, TUBB3
Column: NIHMS1929238-supplement-Supplemental_Table_8.xlsx-Gene_Sets-Das_PAN_Down

Genes (84): NCS1, DOC2A, PLCB1, ATP2B2, CNIH2, PTPRF, NAPB, SCN8A, CALY, SLC6A17, NRXN3, SYN1, SLC8A2, ACTG1, SNAP91, PPP3CB, CANX, CLSTN3, NPTXR, ABR, RIMS2, ACTB, RAB10, NRN1, BSN, AP2B1, PCDH17, SV2A, ADD2, UNC13A, ADCY1, PPP1R9B, GRIN2A, NLGN2, EIF4E, GIT1, EPS15, SPTBN2, YWHAZ, KCNB1, CNTN1, SYT1, NSF, PACSIN1, CLSTN1, SNCA, EPHA4, ARHGAP44, STX1B, GABRA1, SLC6A8, CACNG3, SYN2, GAP43, CDK5R1, DNAJC5, NEFL, GABRG2, SV2B, MYO5A, HTR2A, CRKL, ATP1A3, SPARCL1, NRCAM, CDKL5, SNAP25, GLRA3, CTNND2, PRKAR2B, GRIN2B, STAU1, PRKCG, KCNAB2, AKAP12, ADGRL1, RAB7A, GRM5, STXBP1, PRKCE, YWHAE, LRRC4B, PNKD, APP
Column: NIHMS1929238-supplement-Supplemental_Table_8.xlsx-Gene_Sets-Cobos_Tangle

Genes (40): PDLIM1, FILIP1L, TMEM59, CCND3, DNAI4, NCSTN, SAMD9L, SARAF, CDC50A, SRPX, LDAF1, SMCO3, POFUT2, GPR155, CLDN1, PTCHD4, PLOD1, JCAD, CLSTN2, ARRDC4, KIAA1671, PAM, SLC9A7, LRP10, TAP1, SRPX2, H2AJ, TNFSF13B, DIO2, SLCO2B1, TNFRSF10C, SLC16A14, DHRS7, STAT1, DNAI3, CHPF2, ELMOD1, FAM234B, BLCAP, RND3
Column: NIHMS1929238-supplement-Supplemental_Table_8.xlsx-Gene_Sets-Gorospe_SEN_Up

Genes (17): H1-3, PARP1, TMSB15A, LBR, CDCA7L, ANP32B, NIBAN1, ITPRIPL1, SSRP1, CBX2, MCUB, PTMA, H1-1, CBS, H2AC21, H1-4, FBL
Column: NIHMS1929238-supplement-Supplemental_Table_8.xlsx-Gene_Sets-Gorospe_SEN_Down

Genes (22): CDK4, MDM2, TWIST1, CHEK1, E2F3, CHEK2, ETS1, CDK6, SATB1, CDKN2A, E2F1, RB1, CDK2, CDKN2D, ATM, CCNE1, ETS2, CCND1, TP53, BMI1, CDKN1A, RBL2
Column: NIHMS1929238-supplement-Supplemental_Table_8.xlsx-Gene_Sets-Orr_SEN_Canon

Genes (48): RBL1, NFKB1, IRF3, CDKN1B, SOD1, GSK3B, MORC3, IGFBP7, ABL1, HRAS, CITED2, CCNB1, ID1, SOD2, GADD45A, CDKN2B, IGF1R, ING1, IGFBP3, TERT, MAPK14, PIK3CA, CDC25C, TP53BP1, AKT1, SIRT1, ALDH1A3, IRF5, CREG1, IFNG, TGFB1, MYC, IGFBP5, CDKN2C, TERF2, MAP2K6, CDKN1C, NOX4, PLAU, IGF1, IRF7, CCNA2, PCNA, MAP2K1, MAP2K3, EGR1, PRKCD, NBN
Column: NIHMS1929238-supplement-Supplemental_Table_8.xlsx-Gene_Sets-Orr_SEN_Init

Genes (44): CCL2, FGF7, PTEN, CCL5, CXCL5, IGFBP4, CXCL8, PLAUR, FN1, CALR, LMNB1, CCL20, IGFBP2, MMP12, CD44, FGF2, GLB1, IL6, CXCL1, COL1A1, MMP1, SERPINE1, TNF, TIMP2, IL11, CXCL2, CCL8, SERPINB2, VIM, VEGFB, TBX2, MMP3, VEGFA, COL3A1, AKT1, MMP10, TIMP1, IL1A, IGFBP7, TBX3, SPARC, IL1B, TGFB1I1, NFIA
Column: NIHMS1929238-supplement-Supplemental_Table_8.xlsx-Gene_Sets-Orr_SEN_Resp

Genes (225): IGFBP5, MAPKAPK5, STK32C, ETS2, CDKN1B, PTTG1, MYC, CSNK1A1, ACLY, PCGF2, ASF1A, PMVK, EPHA3, LGALS3, SMURF2, AR, XAF1, EZH2, MORC3, PDIK1L, VENTX, AXL, TOP1, BAG3, FXR1, RB1, PPM1B, HEPACAM, NEK6, CSNK2A1, GAPDH, MAP2K1, ITGB4, HK3, BLVRA, TLR3, MVK, VEGFA, MCL1, SOCS1, AURKA, HIVEP1, WWP1, CXCL1, PSMD14, EWSR1, PAK4, PDCD10, GNG11, TACC3, RNASEL, FOXO3, DUSP3, MOB3A, NEK1, MYLK, ASPH, PKM, PEBP1, CDK1, ZNF148, P3H1, RAD21, ID1, YAP1, SRSF1, NDRG1, HJURP, PSMB5, ZMAT3, MAP3K7, ITSN2, SMARCB1, ID4, SENP7, CDK4, CAV1, BRD7, ITPK1, SPOP, ZFP36, CBX7, ITPKB, NR2E1, BMI1, LIMA1, CCN1, MXD4, E2F1, SP1, SOX5, HDAC4, IRF5, PPM1D, MAGOHB, DEK, ATF7IP, PRPF19, CDKN2B, NTN4, ARPC1B, MAP2K6, SLC13A3, SMARCA4, SYK, BTG3, PML, IL1A, DUSP16, CENPA, TYK2, SMG1, PRMT6, PATZ1, TNFSF13, CTNNAL1, SREBF1, HSPB2, TXNIP, ATM, CDK2AP1, MAP3K6, HMGB1, CDK6, TGFB1I1, MDH1, SFN, FOS, PRKCD, HRAS, FOXM1, BRCA1, WRN, ABI3, BHLHE40, IRF3, TRIM28, USP1, IRF7, NEK4, SOX2, SERPINE1, PLA2R1, MAP2K2, KCNJ12, GLB1, MECP2, CEBPB, UBTD1, RSL1D1, TP53, RUNX1, TERF2, IGFBP3, PIK3R5, CCND1, FBXO31, AGT, G6PD, AKT1, STK40, NUAK1, HSPA5, MAD2L1, PIK3C2A, SIN3B, CAVIN1, BCL6, NADK, CHEK1, TMSB4X, SORBS2, MAP2K3, CKB, AAK1, POT1, SIRT1, CDKN2AIP, TXN, OTX2, RBX1, SPIN1, HDAC1, PRKCH, PDZD2, KDM5B, IGFBP6, SGK1, PEX19, PDPK1, MAPK14, MAP2K7, MAGOH, SNAI1, ALOX15B, CIP2A, DPY30, FASTK, PIM1, TFDP1, DHX9, AKR1B1, NOTCH3, SUPT5H, DDB2, SRC, ING2, GATA4, NINJ1, NFE2L2, ING1, MAP4K1, LEO1, SIK1, STAT5B, DHCR24, ETS1, TBX2, PBRM1, RAF1, GRK6, ERRFI1, SOD1, WT1, CDKN1A
Column: NIHMS1929238-supplement-Supplemental_Table_8.xlsx-Gene_Sets-Zhang_SEN

Genes (317): MT-ATP8, HNRNPUL1, ERGIC1, CTBP2, NFKB2, CCDC69, ARHGEF10, ATOH8, SLC3A2, MED13, IHO1, NECTIN2, FOXN3, MTA2, PEA15, MYORG, STOM, ARFGAP3, RAPGEF1, SMO, GATAD2A, CCDC90B, PELI2, BCL2, WNK1, KCTD11, SAMD4B, VSIR, ZC3HAV1, FOXO4, KIF1C, SQOR, ZNF319, TGFBR2, IFITM2, AKT1S1, ZNF516, ZIC5, MOB3B, C2CD2, EBF1, RPL39, PALLD, IL6R, CLEC2B, KIF5B, IRAK1, KLF15, TMOD3, GNAI2, NXN, HEBP2, SMG5, MT-ATP6, OCLN, MID1, SHE, DLL1, ANKRD40, CERS1, SYNE2, KLHL21, INPP5K, MT-CO2, GIMAP8, ABL1, SCRIB, NES, WSCD1, NHERF2, ITPRIPL2, RPS27, CD59, USHBP1, GIMAP6, RPL18A, VSTM4, TFE3, MAZ, MFSD2A, PPP1R15B, EGLN1, RPS16, MKNK2, FEM1A, KLF6, ANAPC16, RNF114, REST, OAF, MAMDC4, ARHGEF15, MT-ND1, SLC30A1, GBP3, GARRE1, HSD3B7, H2BC21, LRP5, RAMP2, SGMS1, RXRA, AFF1, TP53INP1, MSX1, MT-ND3, REPIN1, MGLL, NEDD4, ITM2A, MXI1, NT5DC2, TMEM204, MORC4, DIPK2B, SELENON, TRIM56, MOB3C, NOTCH1, PAPSS2, ABCB1, POU3F3, BST2, ZCCHC14, MTCL2, UBALD2, SHC1, BBX, ITGB5, ST6GAL1, CYB5R3, TRIM8, LMO2, MTSS2, MLEC, STARD3, DFFA, TTC23, NATD1, CBFB, ZIC2, MAVS, FAM120A, CASP10, HVCN1, RPL28, EVC2, GATA2, MAPKAPK2, ATXN1L, MAP4, BCAM, GDF11, ST6GALNAC3, MAPK4, ITGA10, FGFRL1, PABPC4L, MEX3C, SPEN, ABHD4, ALDH4A1, PTPN14, ADIPOR2, PRKD2, PKN1, XPNPEP3, RILPL2, GPT2, ATF4, CCND3, SWAP70, CSNK1G2, MOB3A, NFATC3, MARCHF8, TCAP, IGF1R, CREBBP, TPT1, RPS19, EMC10, ZNF768, CSF1, ZNF24, TCF7L1, FOXF2, SZRD1, BACE2, YKT6, SHKBP1, EPAS1, CTDSP2, UBXN2A, FTL, MT-ND6, FLT4, PPM1F, BAG3, TNFSF12, NACC2, KMT5A, ENG, RBM38, SYDE1, AUTS2, IFI27, PCBD1, PPP2R5A, MT-CYB, PHF21A, SQSTM1, HSPA12B, KIAA0040, GAS2L1, KTN1, ZNF423, FOXC1, PTPRB, SASH1, MLLT1, RPS6, NIBAN2, CFLAR, CDA, SLC2A4RG, DVL1, CAVIN1, NPRL3, EFNB1, WWC3, ELK4, DCAF12, IRF2BP2, PEAR1, SLC4A2, PLOD1, MT-ND5, PAX8, CSF2RB, BRMS1, CCDC102A, CEP104, GLIS2, MT-CO1, ETS1, MCRIP1, CDK2AP1, USP6NL, TNFAIP8, MT-ND4, MXD4, LRATD2, ROBO4, TAL1, PHF10, UBTD1, TRIM41, ZNF701, RDH10, ADGRF5, GIMAP4, GNA12, PAK4, TMEM123, VASH1, CGNL1, VPS37B, FCGRT, TSPAN14, MAP4K4, ZIC3, HDGF, CHDH, GNG11, ATL3, DCAF7, CDK2AP2, ZNF358, TLCD2, NFYA, FNDC3B, B4GALT2, MCL1, RFTN2, CMTM6, OTUD7B, TNFSF10, TENT5A, MBD3, POLR3H, EHD4, ID3, BRI3, EPHX1, PALMD, FGD5, ZFTRAF1, ABCG2, PXDC1, DOCK9, MEPCE, SPECC1L, TNIP2, ST6GALNAC6, ATP11A, PLIN4, SLC35F6, ZNF142, DPP9, MT-ND4L, NEK7, TNFRSF1A, WDR45B, MT-ND2, RPLP1, BNIP2
Column: NIHMS1929238-supplement-Supplemental_Table_6.xlsx-intersection_genes_up-FOXJ1

Genes (357): PNMA3, RBFOX1, EML6, SKP1, GPATCH2, TUBA4A, TMEM67, PCSK2, DDHD1, YWHAB, COX6C, DCLK1, TUBA8, STX1B, EPM2AIP1, TAFA2, FGF14, PEG3, CAPS2, GPI, ACTL6B, PRMT7, WDR75, DDX24, TARBP1, AMPH, PARP2, SULF1, CHGA, ACAT2, BEX4, PRKCI, DNAJA2, DDX1, CASD1, FGF9, MYEF2, GPHN, TRAPPC6B, ABCC8, INA, NCR3LG1, LANCL1, USP33, TCERG1, OAT, CLGN, CKMT1A, EBNA1BP2, TCEAL6, UGGT2, NEFM, EID1, NREP, BZW2, GLB1L3, TBC1D30, STMN2, SLC16A7, MAP7D2, STMN1, BEX5, NECAP1, ABCA5, SLC4A8, OPA1, AACS, CFAP221, PDHA1, SYT1, POLR3F, STRBP, MAPRE3, SRRM4, NPTN, SCG5, NAP1L2, RLF, NUP93, PSMA5, NIPAL2, NRXN3, CKMT1B, MCF2, GABARAPL1, MACROD2, CNTNAP2, NDUFAF7, CSMD1, TCEAL5, UCHL5, TAGLN3, REEP1, TMEM14A, SUGP2, NME1, GPR158, HERC1, GRIPAP1, ZNF804A, EPB41L3, CACNA2D3, RASAL2, CD47, ZDBF2, TCEAL7, KIFAP3, DDI2, SDHA, ADAM23, GRIK2, CPNE9, PNMA2, YPEL4, SUCLA2, ZNF25, AMER3, PREPL, RCOR3, DMXL2, GOT2, PRPS2, KCNIP4, C9orf72, BEX2, CSRNP3, FAM234B, CALM2, SNCB, CHGB, STAT4, TTC8, FAM3C, ATP6V1E1, RUFY3, ATP5IF1, RAB2A, PHTF1, GRIP1, CCDC14, GOLGA8A, DPY19L2, RELCH, FGF12, NEFH, FLRT3, DNM1L, ADGRB3, ISCU, SRP54, RNF128, DHX35, SNURF, GRIN1, BEX3, PLK2, WASF1, MADD, FAR2, ICA1, AARSD1, ATG2B, HMG20A, ATP1B1, ARHGEF3, EXOSC9, TMX3, AGK, ZNF280D, STXBP5L, UNC79, G3BP2, SETBP1, MPP1, GAD2, PPIP5K2, NMNAT2, VAMP1, SLIT2, PCDHGC5, SLC8A1, NAP1L3, PPP1R2, SSX2IP, NDFIP1, RASGRF1, TTC33, NARS1, CALY, MAGEE1, PRPF19, NSF, ZNF711, CDKL2, LMO7, ATP6V1D, CACNG8, FSTL5, AGBL4, ADAM22, BTF3L4, ARMCX4, UCHL1, MEF2C, CSMD3, ZNF273, RABGAP1L, SERPINI1, NOVA1, SPOCK1, SLC23A2, ATP1A3, ATP2B1, KCNQ5, OSGEP, FARSB, ENO2, HERC6, KALRN, PPL, CDC40, SLC4A10, LRRC40, TUBB3, GOT1, GRIA4, NSG1, STXBP1, SYP, MRPS25, RNMT, CDH12, DOP1A, MFN1, PMS2, GRIA2, YWHAH, SLC8A3, KCNH5, PRRT2, LRRTM4, DCX, TCEAL1, PCDH11X, TRMT9B, SCN8A, PPME1, HNRNPH2, ACADSB, ABCG4, GOLGA8B, GPRASP1, KRT222, GRIA3, ERICH3, PNMA8A, HARS1, AHI1, GRIN2A, SOSTDC1, NBEA, GPR137C, DNM1, SEMA3A, TTC21B, BEX1, SLC6A15, TUSC3, CMSS1, SULT4A1, SLC25A12, ATP6V1G2, NQO2, VSNL1, SCN1A, SACS, DYNC1I1, CACNB4, CDC7, GDAP1, RTF1, ATP8A2, PCYOX1L, HLTF, BTBD8, CCDC39, PRMT8, SYT2, CRYM, LGALS8, NEK10, BCLAF1, RGS7, PJA2, PSIP1, PNMA8B, KIF3A, XRCC5, ASNS, HNRNPDL, DOP1B, AASDHPPT, CADPS, GABRA1, UNC80, YWHAZ, OXR1, FN3K, DRP2, SV2A, LRFN5, GABRB2, HOOK1, SNAP25, VDAC3, NIT2, CAMTA1, PPP3R1, NAPG, FZD3, SCN2A, PAK1, RPGRIP1L, SLC24A2, OTUD3, NAP1L5, ORC2, LRRC49, ELOVL4, LRP12, ATR, GABRG2, CDH18, ATP6V1B2, NEXMIF, CNTNAP5, RAB3A, NUP42, ANKMY2, CLSTN3, NDUFA10, YTHDC2, ICA1L, SCG2, ATL1, HECW1, C2CD5, HMGCR, MDH1, GDPD1, CLASP2, SV2C, TRANK1, MON2, RGS4, PDZD7, GSTA4
Column: NIHMS1929238-supplement-Supplemental_Table_6.xlsx-intersection_genes_down-CORO6

Genes (592): LATS2, COBL, FAM50A, SFXN2, ZNF598, CLN3, PLPP4, ZNF652, LRRN4, PLXNA3, KMT2C, EIF4EBP1, CHST12, TNRC6C, MBD3, MST1, PHF1, USP36, MICAL3, JDP2, ZNF592, SOX12, BRICD5, HEMK1, SIRAL2, HP1BP3, FOXN3, MAZ, SLC4A9, ACOT6, PSMC3IP, MLANA, TSNARE1, ARRDC2, AJM1, ISYNA1, CEP131, NUTM2A, U2AF2, GP1BB, PRIMPOL, NFKBIA, STARD10, ZBTB44, ARID3A, HIF3A, CEP89, NIN, SPIDR, AGAP1, IL18R1, ZNF688, ITSN2, CCDC93, CXXC1, TBX6, SH3TC1, FGF17, MKNK2, REPIN1, VPS54, HRC, PHF10, CASP8AP2, SLC4A11, ZNF70, KMT2B, COL27A1, IKBKB, PLEKHH3, HBP1, CHFR, TSSK4, INVS, SAFB2, ZCCHC14, MAP7, GIT1, SETD2, DNLZ, FLII, SMAD4, EEF1D, PIGP, TCHP, HDAC10, DMWD, ZGPAT, PVRIG, PAN2, SFSWAP, MORC3, CREBBP, REXO4, ZNF276, LRRC61, HDAC4, ACADVL, RABL6, MAML1, HIRIP3, PNISR, STAG1, ST6GALNAC4, CIZ1, KANSL1, C5AR1, MAP4K1, ATF7, ARHGAP39, MXD4, GTF2IRD2B, KYAT1, KLF15, GOLGA6L4, GOLGA3, ZNF750, PPFIBP2, FAM151A, PGAM2, SLC35F2, DPP9, HSD3B7, PCF11, WDR59, TCF7L1, C15orf62, KANK2, TEX22, SRRM5, ZC3H11A, ARAP1, SRF, CGN, NBPF15, STX10, NUP210L, KTN1, HYDIN, UHRF1, ZNF692, PHF12, ZNF561, IRF3, MSL1, MAMDC4, RGS5, MCRIP2, LY6G5C, NBPF9, MSH6, PHLDB3, FAM171A1, SRSF4, KIF1C, PROCA1, IQCE, CBFB, PRKD2, NFATC3, PKN2, CEP250, PRR12, PPP1CC, TRMT61A, ZBTB46, CRYAB, BTBD7, TRIM4, GTF2IRD1, A2ML1, WDR6, SETD1A, TRIM8, STXBP4, NPIPB3, ADH1B, ZMYND10, INTS6, SMC1A, BMP1, C6orf118, ZSCAN29, PHRF1, TMEM255B, ZSCAN22, CCDC66, PRMT2, C9orf153, FOXO4, CIC, RAF1, LTBP3, DRC10, BAZ1B, P2RX7, TNRC18, PHIP, KCNE4, CLDN15, KAT6B, TOB2, UAP1L1, ANKS1A, BRD4, SRRM2, RFX1, PLIN4, FAM193A, CDT1, CSPP1, TP53I13, PEX6, XRCC3, RIPOR3, BMPR1A, ARL17A, C2orf81, RCC1, ADAMTS7, CEP104, RADIL, EHMT1, SMTN, TNK2, RBBP6, ZNF618, CROCC, FIBCD1, ZBTB17, CAPN15, GALM, ZSWIM8, NCOR2, ZNF785, CNOT3, TBX18, S100A4, BCL9L, CPT1B, PRKCSH, DNMT1, SRRT, GTF3C5, DFFB, FOXJ1, DDRGK1, METTL25B, TP53I3, PHF2, LFNG, GPT, AKR1C2, HIP1R, FMNL2, DVL1, ZNF646, RERE, ZNF768, CLMN, ARL6IP6, MSX1, WSCD1, E2F4, PHC3, GAB1, SLC6A12, COL5A3, ZRSR2, MYO9B, ZNF552, PARP16, MPHOSPH8, TRIM62, NDE1, SPOUT1, NOL12, TFAP4, JUND, PRSS53, GGCX, ZBTB16, POLE, RAD52, ESRP2, SRPK3, MTA1, KLHDC4, DACT3, DMPK, CHD1, ZNF467, CCDC102A, INPPL1, FCHSD2, CELSR1, BICRA, PHF3, MED13, TLE2, PLOD3, XPO1, KHNYN, KRI1, POGK, TLR9, RAP1A, PAGR1, CPAP, TAF3, TCF12, RGL3, SWT1, EIF4EBP3, NPNT, AGFG2, ZNF500, AP5B1, SAMD1, KSR1, NFKB2, ITGA10, ADGRG2, CFAP100, B4GALNT4, TCOF1, WNK4, PTPN12, TRAF2, GPER1, CLCF1, CHD9, TASOR, ZFHX3, CARHSP1, SIPA1L3, SNRNP48, KIF19, DGKD, PRPF38B, MROH6, TRRAP, NCKAP5L, H2AC6, RBM14, UPF2, CFAP251, ZFTRAF1, BCAT2, SLC12A7, PALM3, NFYA, TBC1D2, CEP162, PDS5A, TBX15, PLOD1, SKI, ZNF20, PER1, FOXD1, MGA, TGFB3, ADRA2C, TRPV1, DHX34, CALD1, ZSWIM9, SCX, AGER, SMAGP, TCEA3, HVCN1, DAZAP1, LATS1, ZNF511, FTSJ3, ODAD3, DEK, ANKRD11, PPP1R14B, TOP1MT, KIAA0930, DOT1L, SAMD11, ITGA11, NDOR1, MICALL2, DNASE1, FMO2, PHLDA3, SLC22A23, NANOS1, CFAP53, ZFC3H1, PGAP6, VCAN, INO80D, ALOX15B, HSD17B1, IL32, SMG6, PPP1R16A, RESF1, DGAT1, GUCA1B, PAXX, MED13L, ROCK1, TIGD5, APBA3, TRPV3, DDX56, NWD1, LZTR1, FBRSL1, CREBRF, TMCC2, CDK2AP1, KRTAP5-1, HEBP2, NLRC3, ZBTB7B, PLCG1, MID1IP1, B3GNT8, MUC20, NIPBL, ZBTB1, SLC35E3, EPOR, CDK13, GKAP1, ANKRD40, EP300, GPR35, AXIN1, SLC38A2, ARHGAP33, SPECC1, APOM, BPTF, SHOC1, SMC5, ATF4, MZF1, NR2F1, EPPK1, DENND4B, SUN2, LRCH4, KIF13A, CR1, RNF122, CCDC142, ALOX12, WIZ, SH3PXD2B, QRICH2, TJP3, GPR108, DNAH11, HNRNPH3, TTC31, RUFY1, LSM14A, TRIM11, TRABD, LRRC45, PRP4K, SLC6A9, CC2D1A, SPTBN5, LRRC14, IFT140, JADE2, TPM2, KDM6A, STK38, KCND1, PHETA1, RECQL4, HP, RBM6, PDGFRB, CCDC9, BRD3, ASCL5, CPAMD8, ADAMTS2, ZNF577, VMAC, ZC3H18, TTLL9, DOK7, PRELP, CLASRP, ZBED6, SPEG, KMT2D, ADAMTS10, ZNF362, DRD4, PCMTD2, PPP4R3A, MAP7D1, SREK1, CDK5RAP2, ZNF672, SPEN, SPACDR, LRRC37A2, BCL6, MPRIP, JMJD6, TCAP, TTLL11, HIGD1B, TNS1, RAMACL, PACS2, ZBED4, PHF21A, BCL6B, RBM33, ANKRD23, SPECC1L, HDAC5, DHODH, WHRN, LCAT, C19orf47, CLK3, MLLT1, USP54, BRD10, KCNJ14, SCUBE3, OGFR, DDIT4, KAT6A, CLCN7, PLA2G4B, ZXDC, SYNDIG1L, KDM4B, ZFP41, TSSK3, PPP4R2, BCAR1, SLC22A3, DIDO1, GIGYF1, JMJD8, MPST, ZNF446, CCDC159, MYO18A, SAMHD1, STK32A, MITF, ZNF358, ACTL6A, SCRIB, CCDC146, SLC6A16, ZNF565, SAV1, SLC39A11, TNFRSF10D, RASGRP4, ZNF74, C3orf62, CEP295NL, TUT4, RBM19, CATSPERG, FBXO46, WHAMM, RHBDF1, TOP3B, CCDC18, ALX4, IGF2, KAT2A, CC2D1B, ACIN1, PAPOLA, GDPD3, BOP1, NEXN, NCOR1
Column: NIHMS1929238-supplement-Supplemental_Table_2.xlsx-intersection_genes_up-UCKL1

Genes (488): FH, TXN, STXBP6, SEC31A, TUFM, GUF1, ATP6AP2, IMMT, GPR3, SCAMP1, CDC42, GALNT11, PSMD1, SELENOT, DNAJC19, FAM162A, NAA20, NEDD8, C15orf61, IARS1, CIRBP, OSTF1, TPST1, USP5, CAMK1G, HNRNPH2, MYL12B, MAPRE3, OPN3, ACSL6, NDUFC2, MRPL13, AP2B1, TMEM135, DSTN, MRPS18A, BOLA2, SLC25A40, TTC5, TIMM17A, VPS4B, RMND1, SPINT2, RAB2A, OR2L13, MAGED1, CYP51A1, POLR2B, TPGS2, PJA2, RUNDC3B, ATXN7L3B, COPS3, MRPL16, PSMC3, DNAJC11, IL1RAP, OTUB1, GAD2, ATAD1, GOT1, PSMA6, STX12, AFG3L2, ICA1, CRY2, ARMCX5, MEST, PSMC5, PKM, SMIM10L2B, CALM3, MCTS1, ATP5PO, BRAF, LCLAT1, FDPS, WBP2, BZW1, CLTC, NDUFB1, TAF1B, VCP, ARF5, MRPL9, PPP2R1A, OLA1, YIPF3, ZFP37, HSPA13, ENTPD3, SKP1, PRMT8, EMC4, ANAPC13, NUP43, CYC1, SEH1L, KYAT3, NDUFB5, NIPSNAP2, SKIC8, SELENOF, PPIA, CNOT7, NSG1, RGS4, PPME1, BMPR2, ATP5MC3, VDAC3, HPF1, MPPED2, CDC7, TSPYL5, SCN11A, TBC1D9, FUNDC1, VAPB, SDHA, COPS6, ARPC4, NDUFV1, ALG5, ASB8, ATP5F1A, PLCXD3, SLC19A2, ATP5PB, UBE2N, MPC2, RTF1, ACTR2, FEN1, RRM1, SAPCD1, OAT, MAGED2, HINT1, PAIP2, CHP1, EPHA4, REEP5, MRPS21, PRPF19, ANXA7, SLC25A3, NRN1, ALDH5A1, CPSF3, GPRASP2, RTCB, TMX3, YTHDF2, GAD1, NDUFS1, MMUT, ABI2, ATP6V1D, FBXO21, APLP2, MRPL28, PNPO, GDI2, TRAPPC11, GUCY1B1, NDUFB8, UAP1, SUMF2, TPI1, ARL6IP1, MRPL54, TAF9B, ZNF10, LSM5, MRPS22, FARSB, BEX5, ZNF250, GPCPD1, CPLX1, ATP5F1C, GPX4, ATP6V0C, ACADSB, ATP6V0B, SLC30A9, NNT, UNC13C, MSC, STT3A, ATP5PD, LCMT1, NREP, PCMT1, PDE10A, COPS8, SMIM24, ARMCX4, NUDCD3, ACAT2, GSTO1, GGH, PRKDC, EXOSC9, PRDX5, ARF3, MOAP1, AAMP, ACTR8, CCNC, MDH1, ACTR1B, ATRN, ZCCHC17, DPY19L1, BTBD10, AARSD1, VPS8, RDH11, PRKAR1A, C11orf58, DNM1L, DDB1, CAPNS1, KIFBP, MFSD8, PAM, MORN4, NDUFAB1, ATP1A1, BEX3, ACLY, LRPPRC, ZNF385D, MRPL44, VSTM2L, TMEM150C, FARSA, EIF2S1, MRPS27, COPG2, PSMD14, PLEKHB2, KLHL11, NDUFA7, SRSF2, NAP1L2, SNRPD1, ARL1, PSMC1, PDHB, MDH1B, KGD4, VGF, MTX3, HK1, OPA1, FREM1, AP2A1, SUSD1, GABARAPL2, CDC50A, C5orf22, WDR77, PLAGL1, AMN1, NIPSNAP1, NAPG, PSMA2, MEAF6, PPA2, WARS1, ATP5F1B, ABRACL, FAM174A, SCFD1, LANCL2, TMX4, PEX19, DNAJC10, ATP6V1F, PSMB4, YWHAZ, SNRPB, LNPK, DNAJB14, POLR2A, HMGCR, HEATR5B, PAFAH1B2, H2AC8, EIF4E2, BABAM2, DHX57, UBLCP1, RAB11A, UQCRQ, PEF1, BEX2, LYRM9, MYG1, LAPTM4B, TMEM14A, PCYOX1L, MDH2, ANXA6, DDX1, XRCC5, COX5A, SUCLG1, XRCC6, GET1, ATP6V1G1, MAP3K13, H3C1, IDI1, ATXN10, EXOC1, TXNL1, LTN1, SDHB, DYNC1LI1, PSMB3, CHCHD2, CHMP1B, PGRMC1, SUCLA2, ABHD10, GLO1, PCYOX1, ATG5, UQCRC1, GOT2, TSPAN7, PRDX2, CDC123, GREM2, ZNF441, CCK, BPNT1, PHYH, EIF6, STAT1, PCDHGC5, GMPS, EIF4H, ARL4D, RAB14, MMADHC, DYNLT5, CCDC43, GPD1, SV2A, ACTR10, PPT1, GABRD, PPP1R2, MBTPS2, KRR1, AP2M1, ARCN1, SUB1, NCALD, FIBP, MSMO1, DPP8, ABCE1, RAB4B, VWA7, G3BP2, LEPROTL1, F3, COPG1, ACTG1, TM7SF2, COPS4, VPS25, DDX24, DDHD2, RRAGA, PSMB2, CUL2, NRIP3, GRB2, TIMM23, KPNA2, SLC25A5, IFI6, RANBP1, MRPL1, MORN3, USP11, SLC16A14, SNRPA1, TMEM260, GNG3, ISCU, COXFA4, KCNS2, SUPT16H, AIG1, ATP5IF1, PSMD6, PNKD, NRSN2, NARS1, HSD17B12, SLC35B1, ATP5F1D, SPAG7, CAMK2G, RLIM, PNPLA8, RBBP9, NDUFB10, SGTB, SPTAN1, DNAJA2, HMGCS1, SLC39A10, EBNA1BP2, EPRS1, DCTN2, TXNDC9, STOML1, DHX35, FECH, RAN, COA7, MAK16, GSS, BDNF, PDHA1, TRAPPC9, NDUFA5, GHITM, SC5D, PCSK1N, NDFIP1, UCHL5, MKRN2, PSMA4, PFN2, COX6C, PSMC2, PLK2, PFDN1, EPHA3, TTC8, HPRT1, ARPC3, OXCT1, RBM3, NHP2, PANX1, ARF1, RPH3A, PCDH20, PLAA, MCM4, MRPL30, CNTNAP2, SPG7, UBE2E3, EAPP, RAB18, AP1S1, RAB7A, SQLE, TSPAN5, PWP1, MRPL32, MRPS23, NDUFA6, TSNAX, NAPA, PSMA5, STX1B, NME1, DLD, GDI1, MED6, VAMP4, PITPNA, VPS11, OR2M3, CD99L2
Column: NIHMS1929238-supplement-Supplemental_Table_2.xlsx-intersection_genes_down-GSAP

Paper: PMC10792109
